Paper: PMC10803271
Gene lists read by software from the paper's tables and supplementary files (Rummagene). Names were converted to human gene symbols, whatever the organism studied; row order is not kept.

Column: 41591_2023_2682_MOESM3_ESM.xlsx-Table_S1-gene
Genes (611): ABI1, ABL1, ABL2, ACKR3, ACSL3, ACVR1, ACVR2A, AFDN, AFF1, AFF3, AFF4, AKT1, AKT2, AKT3, ALK, AMER1, APC, AR, ARAF, ARHGAP26, ARHGEF12, ARID1A, ARID1B, ARID2, ARNT, ASPSCR1, ASXL1, ATF1, ATIC, ATM, ATP1A1, ATP2B3, ATR, ATRX, AXIN1, AXIN2, B2M, BAP1, BARD1, BAX, BCL10, BCL11A, BCL11B, BCL2, BCL3, BCL6, BCL7A, BCL9, BCL9L, BCOR, BCORL1, BCR, BIRC3, BRAF, BRCA1, BRCA2, BRD3, BRD4, BRIP1, BTG1, BTK, CACNA1D, CALR, CAMTA1, CANT1, CARD11, CARS1, CASP8, CBFA2T3, CBFB, CBL, CBLB, CBLC, CCDC6, CCNB1IP1, CCND1, CCND2, CCND3, CCNE1, CD274, CD74, CD79A, CD79B, CDC73, CDH1, CDH11, CDK12, CDK6, CDKN1B, CDKN2A, CDKN2C, CDX2, CEBPA, CEP43, CHCHD7, CHD4, CHEK1, CHEK2, CIC, CIITA, CLIP1, CLTC, CLTCL1, CNBP, CNOT3, CNTRL, COL1A1, COL2A1, CREB1, CREB3L1, CREB3L2, CREBBP, CRKL, CRLF2, CRTC1, CRTC3, CSF3R, CTCF, CTNNA1, CTNNA2, CTNNA3, CTNNB1, CUX1, CXCR4, CYLD, DAXX, DCTN1, DDIT3, DDR2, DDX10, DDX3X, DDX5, DDX6, DEK, DICER1, DNAJB1, DNM2, DNMT3A, DROSHA, EBF1, EGFR, EIF3E, EIF4A2, ELF4, ELK4, ELL, EML4, EMSY, EP300, EPAS1, EPS15, ERBB2, ERBB3, ERBB4, ERC1, ERCC2, ERCC3, ERCC4, ERCC5, ERCC6, ERG, ESR1, ETNK1, ETV1, ETV4, ETV5, ETV6, EWSR1, EZH2, EZR, FANCA, FANCB, FANCC, FANCD2, FANCE, FANCF, FANCG, FANCI, FANCL, FANCM, FAS, FAT1, FAT4, FBXO11, FBXW7, FCGR2B, FCRL4, FES, FEV, FGF1, FGF10, FGF11, FGF12, FGF13, FGF14, FGF16, FGF17, FGF18, FGF19, FGF2, FGF20, FGF21, FGF22, FGF23, FGF3, FGF4, FGF5, FGF6, FGF7, FGF8, FGF9, FGFR1, FGFR2, FGFR3, FGFR4, FHIT, FIP1L1, FLI1, FLT1, FLT3, FLT4, FOXA1, FOXL2, FOXO1, FOXO3, FOXO4, FOXP1, FSTL3, FUBP1, FUS, GAS7, GATA1, GATA2, GATA3, GLI2, GNA11, GNAQ, GNAS, GOLGA5, GOPC, GPHN, GRIN2A, H3-3A, H3-3B, H3C2, H3C3, H4C9, HDAC1, HDAC2, HERPUD1, HEY1, HIF1A, HIP1, HLA-A, HLF, HMGA1, HMGA2, HNF1A, HNRNPA2B1, HOOK3, HOXA11, HOXA13, HOXA9, HOXC11, HOXC13, HOXD11, HOXD13, HRAS, HSP90AA1, HSP90AB1, IDH1, IDH2, IKBKB, IKZF1, IL2, IL21R, IL6ST, IL7R, IRF4, IRS2, IRS4, ITK, JAK1, JAK2, JAK3, JUN, KAT6A, KAT6B, KCNJ5, KDM5A, KDM5C, KDM6A, KDR, KDSR, KEAP1, KIF5B, KIT, KLF4, KLF6, KLK2, KMT2A, KMT2C, KMT2D, KNL1, KRAS, KTN1, LASP1, LATS1, LATS2, LCK, LEF1, LIFR, LMNA, LMO1, LMO2, LPP, LRIG3, LRP1B, LYL1, LZTR1, MAF, MAFB, MALT1, MAML2, MAP2K1, MAP2K2, MAP2K4, MAP3K1, MAP3K13, MAPK1, MAX, MCPH1, MDM2, MDM4, MECOM, MED12, MEN1, MET, MITF, MLF1, MLH1, MLH3, MLLT1, MLLT10, MLLT11, MLLT3, MLLT6, MN1, MPL, MRE11, MRTFA, MSH2, MSH3, MSH6, MSI2, MSN, MTCP1, MTOR, MUC1, MUTYH, MYB, MYC, MYCL, MYCN, MYD88, MYH11, MYH9, MYO5A, MYOD1, NAB2, NBN, NCOA1, NCOA2, NCOA4, NCOR1, NCOR2, NDRG1, NF1, NF2, NFATC2, NFE2L2, NFIB, NFKB2, NFKBIE, NIN, NKX2-1, NONO, NOTCH1, NOTCH2, NOTCH3, NOTCH4, NPM1, NR4A3, NRAS, NRG1, NSD1, NSD2, NSD3, NT5C2, NTRK1, NTRK2, NTRK3, NUMA1, NUP214, NUP98, NUTM1, NUTM2A, NUTM2B, OLIG2, P2RY8, PAFAH1B2, PALB2, PARP1, PARP2, PATZ1, PAX3, PAX5, PAX7, PAX8, PBRM1, PBX1, PCM1, PDCD1LG2, PDE4DIP, PDGFB, PDGFRA, PDGFRB, PER1, PHF6, PHOX2B, PICALM, PIK3CA, PIK3CB, PIK3CG, PIK3R1, PIK3R2, PIM1, PLAG1, PLCG1, PML, PMS1, PMS2, POLD1, POLE, POLQ, POT1, POU2AF1, POU5F1, PPARG, PPFIBP1, PPM1D, PPP2R1A, PPP2R2A, PPP6C, PRCC, PRDM1, PRDM16, PREX2, PRKACA, PRKAR1A, PRRX1, PSIP1, PTCH1, PTCH2, PTEN, PTK6, PTPN11, PTPN13, PTPRB, PTPRC, PTPRK, PTPRT, QKI, RABEP1, RAC1, RAD21, RAD50, RAD51, RAD51B, RAD51C, RAD51D, RAD54L, RAF1, RANBP2, RAP1GDS1, RARA, RB1, RBM10, RBM15, REL, RET, RHOA, RHOH, RICTOR, RMI2, RNF213, RNF43, ROS1, RPL10, RPL22, RPL5, RPN1, RPTOR, RSPO2, RSPO3, RUNX1, RUNX1T1, SALL4, SDC4, SDHA, SET, SETBP1, SETD2, SF3B1, SFPQ, SFRP4, SH2B3, SH3GL1, SHH, SIX1, SLC34A2, SLC45A3, SLX4, SMAD2, SMAD3, SMAD4, SMARCA4, SMARCB1, SMARCD1, SMO, SND1, SOCS1, SOX2, SPEN, SPOP, SRC, SRSF2, SRSF3, SS18, SS18L1, SSX1, SSX2, SSX4, STAG2, STAT3, STAT5B, STAT6, STIL, STK11, STRN, SUFU, SUZ12, SYK, TAF15, TAL1, TAL2, TBL1XR1, TBX3, TCEA1, TCF12, TCF3, TCF7L2, TCL1A, TENT5C, TERT, TET1, TET2, TFE3, TFEB, TFG, TGFBR2, TLX1, TLX3, TMPRSS2, TNFAIP3, TNFRSF14, TNFRSF17, TOP1, TP53, TP63, TPM3, TPM4, TPR, TRAF7, TRIM24, TRIM27, TRIM33, TRIP11, TRRAP, TSC1, TSC2, TSHR, U2AF1, UBR5, USP6, USP8, VHL, WDCP, WIF1, WT1, WWTR1, XPO1, XRCC1, YWHAE, ZBTB16, ZFHX3, ZMYM2, ZNF331, ZNF384, ZNF521, ZRSR2

Column: 41591_2023_2682_MOESM3_ESM.xlsx-Table_S2-driver
Genes (41): ALK, APC, ATM, ATRX, BRAF, BRCA1, BRCA2, CDK12, CDKN2A, CTNNB1, EGFR, FGFR2, FGFR3, GNAS, H3-3A, H3C2, H3C3, HRAS, IDH1, IDH2, KIT, KRAS, MET, MLH1, MRC1, MSH2, MSH6, NF1, NRAS, PIK3CA, PMS2, POLD1, POLE, RB1, RET, SDHA, SMARCA4, TBCE, TP53, TSC1, TSC2

Column: 41591_2023_2682_MOESM3_ESM.xlsx-Table_S3-gene
Genes (38): ALK, APC, ATM, ATRX, BRAF, BRCA1, BRCA2, CDK12, CDKN2A, CTNNB1, EGFR, FGFR2, FGFR3, GNAS, H3-3A, H3-3B, H3C2, HRAS, IDH1, IDH2, KIT, KRAS, MET, MLH1, MSH2, MSH6, NF1, NRAS, PIK3CA, POLD1, POLE, RB1, RET, SDHA, SMARCA4, TP53, TSC1, TSC2

Column: 41591_2023_2682_MOESM3_ESM.xlsx-Table_S8-gene; 41591_2023_2682_MOESM3_ESM.xlsx-Table_S20-gene
Genes (40): ALK, APC, ATM, ATRX, BRAF, BRCA1, BRCA2, CDK12, CDKN2A, CTNNB1, EGFR, FGFR2, FGFR3, GNAS, H3-3A, H3-3B, H3C2, H3C3, HRAS, IDH1, IDH2, KIT, KRAS, MET, MLH1, MSH2, MSH6, NF1, NRAS, PIK3CA, PMS2, POLD1, POLE, RB1, RET, SDHA, SMARCA4, TP53, TSC1, TSC2

Column: 41591_2023_2682_MOESM3_ESM.xlsx-Table_S9-gene
Genes (46): ALK, APC, ATM, ATRX, BRAF, BRCA1, BRCA2, CDK12, CDKN2A, CDKN2B, CTNNB1, EGFR, FGFR2, FGFR3, GNAS, H3-3A, H3-3B, H3C2, HRAS, IDH1, IDH2, KIAA1549, KIT, KRAS, MDM2, MET, MLH1, MSH2, MSH6, MYC, NF1, NRAS, PDGFRA, PIK3CA, PMS2, POLD1, POLE, PTEN, RB1, RET, SDHA, SMARCA4, TP53, TSC1, TSC2, VHL

Column: 41591_2023_2682_MOESM3_ESM.xlsx-Table_S10-gene
Genes (35): AGK, AKAP9, ALK, BCOR, BRAF, CAMTA1, CIC, COL1A1, DDIT3, EGFR, EML4, ETV6, EWSR1, FGFR2, FGFR3, FN1, FOXO1, FUS, MYB, MYC, NFIB, NR4A3, NTRK1, NTRK2, NTRK3, PAX3, PDGFB, RET, ROS1, SS18, TFE3, TFEB, USP6, WT1, WWTR1

Column: 41591_2023_2682_MOESM3_ESM.xlsx-Table_S14-gene
Genes (24): APC, BAP1, BRCA1, BRCA2, BRIP1, CDKN2A, DPYD, EPCAM, FH, FLCN, MLH1, MSH2, MSH6, MUTYH, PALB2, PMS2, POLD1, POLE, PTEN, RAD51C, RAD51D, SDHB, STK11, VHL
